Paper: PMC9817244
Source: Rummagene, which extracts columns of genes from supplementary tables. Genes are given as human symbols even where the study used another organism, and not in the table's order.

Column: 13046_2022_Article_2571.nxml--Gene_Name
Caption: RNA for gene expression was extracted with Maxwell RSC simplyRNA Cells (Promega). Up to **1**  Primers used in this studyACER2ACACBPNPLA2DGAT1SMPD3SYNJ1MTM1ACSL1SC5DSLC16A1/MCT1SLC16A4/MCT4PKM2SLC2A1/GLUT1SLC2A3/GLUT3SLC2A4/GLUT4ACAA2ACADVLECHS1ACADSG0S2FOXO1CDKN1A (p21)PIK3R1TGFbHOMER1BCL6CCND2SIRT1GADD45AKLF2FOXO3BNIP3b-ACTIN
Genes (25): ACAA2, ACACB, ACADS, ACADVL, ACER2, ACSL1, BCL6, BNIP3, CCND2, DGAT1, ECHS1, FOXO1, FOXO3, G0S2, GADD45A, HOMER1, KLF2, MTM1, PIK3R1, PKM, PNPLA2, SC5D, SIRT1, SMPD3, SYNJ1
